Paper: PMC11157987
Gene lists read by software from the paper's tables and supplementary files (Rummagene). Names were converted to human gene symbols, whatever the organism studied; row order is not kept.

Column: v319.xml-Table_2-Closest_gene
Genes (14): CADM2, DCC, E2F3, FOXP2, MAD1L1, MANBA, NUP205, PCMT1, PPP2R3A, RSRC1, RUNX1T1, TFAP2D, ZNF280D, ZW10
